Paper: PMC12341791
Source: Rummagene, which extracts columns of genes from supplementary tables. Genes are given as human symbols even where the study used another organism, and not in the table's order.

Column: ACEL-24-e70088-s002.xlsx-Table_S2-Unnamed_2; ACEL-24-e70088-s002.xlsx-Table_S4-Unnamed_1; ACEL-24-e70088-s002.xlsx-Table_S5-Unnamed_1
Genes (437): ROBO4, KRT16, CFI, ICAM2, CACNA2D1, APOC3, H6PD, ANG, MBL2, IGFBP4, SERPINB4, TPI1, C1QA, HRG, FN1, NAGLU, EFEMP1, RNASE2, LPA, PTPRF, F5, IGFBP7, PCOLCE, S100A9, MASP2, SPARCL1, DEFA3, CST3, SAA2, PCSK9, TGFB1, ENPP2, SERPINF2, C1S, IGFBP5, ADIPOQ, MMRN2, KIT, YWHAZ, NID1, MAN2A1, KNG1, GRN, RBP4, RAP1B, FCN3, ADAMTSL4, C4BPB, APOB, LAMC1, CLSTN1, LTA4H, PPBP, KRT1, F7, APMAP, HSPA5, MGP, AZGP1, CAT, CILP2, TMSB4X, THBS4, FLG2, CTSD, ENDOD1, CDH2, C9, OAF, PON1, CFH, ITGB1, ACTB, CTSF, CRTAC1, FCN1, FLT4, COL1A1, CALU, GPLD1, GSN, FETUB, MSN, B2M, LBP, ICAM3, SAA4, DSG2, PCYOX1, SERPINC1, MEGF8, C8G, APOD, GNPTG, CD5L, PGLYRP1, CA1, LYZ, F9, PRDX2, SSC5D, FBN1, OLFM1, PI16, C1QTNF3, STK11IP, CPB2, SERPINA10, HBG2, SERPING1, F13A1, LGALS3BP, TGOLN2, SOD1, CADM1, CD109, APOL1, AOC3, APOA4, S100A8, CHL1, ITIH3, PRG2, FAH, ITIH2, HGFAC, PRKCSH, ADAMTS13, PAM, CAMP, LCAT, PROCR, PF4, F11, PF4V1, KRT9, AFM, C5, FBLN1, CDH13, APOM, PON3, FUCA2, PEBP4, ADAMDEC1, ACE, C1orf56, SERPIND1, VCL, NCAM1, CLTC, IL6ST, PTPRS, ANPEP, IL1RAP, ARPC1B, DPEP2, SVEP1, APOC1, ADGRF5, BASP1, CFL1, FUCA1, COL6A1, CD14, RPL11, LSAMP, UMOD, CD99, TUBB1, APOH, CTBS, SLPI, DBH, TIMP1, C1QB, ALDOB, STAB1, RARRES2, C4B, HSP90AB1, ECM1, COLEC10, C1RL, KRT14, C4BPA, IGF2R, RELN, GDI2, PKM, ATRN, CA2, C2, PPIA, APP, PROS1, CFHR1, CTSC, HABP2, CPN1, CST6, CNTN3, IGF1, LUM, KRT10, MINPP1, PLXDC2, GGH, SELENOP, STOM, B4GALT1, A1BG, LDHA, SERPINA4, SHBG, CKM, PRG4, MAN1A1, GP5, HPSE, SPP2, TFPI, CFHR2, PTPRG, HEG1, THBS1, IGFBP6, CLU, PTGDS, CDH5, SERPINA6, BST1, OMD, LRP1, ACTG1, CSF1R, PRAP1, SBSN, APOC4, MMP2, ITGA2B, ICAM1, CD93, FCGBP, VNN1, SELL, HBA1, ANGPTL3, SRGN, DPP4, LAMP2, TLN1, FSTL1, SLC3A2, MB, PROC, CBLN4, TUBA1B, LAMB1, CR2, KRT6C, ENO1, CFHR3, FAP, CP, COL6A3, PEPD, APOA2, NOTCH2, C6, LCP1, MST1, ITGB3, C3, PVR, KRT6B, LAMA2, SERPINF1, PZP, TREML1, SEMA4B, CNTN1, APOC2, EGFR, SERPINA11, MMRN1, ADA2, TUBB, HLA-A, COMP, GC, HSP90B1, GPNMB, REG1A, POSTN, CD9, IGFALS, TNC, TKT, CD163, HYOU1, CLEC3B, CFHR4, LYVE1, CDH1, MPO, VASN, B4GAT1, LTBP1, GAPDH, BLVRB, GPX3, PROZ, FLNA, HSPA8, APOE, TGFBI, TNXB, SERPINA7, HPX, VWF, RNASE1, ACAN, PTPRJ, C7, FGL2, KRT2, ASGR2, LMAN2, IGFBP3, FERMT3, ICOSLG, AMBP, HSPG2, LAMP1, HMCN2, IL18BP, PRDX1, NID2, AGT, BCHE, MASP1, RNASE4, ADGRG6, CTSG, MEGF9, C1QC, ALDOA, CCN2, F10, VCAM1, LDHB, QSOX1, MCAM, EPHA4, C4A, SPARC, BTD, HBD, ENG, CTSZ, F12, CFHR5, ITIH4, FCN2, CD44, SELP, SAA1, ADAMTSL2, PRSS3, CTSS, KRT13, GP1BA, PLA2G7, GSTO1, KRT17, CALR, LRG1, SH3BGRL3, FLG, CFP, PDIA3, IL6R, C8A, SOD3, CNDP1, B3GNT2, HBB, COL1A2, CFB, COL18A1, SERPINA5, PFN1, TPM2, PGLYRP2, PLTP, NRP1, MRC1, SERPINE1, CETP, CCDC126, MEGF10, TIMP2, KLKB1, HRNR, PODXL, F2, FABP5, CPN2, P4HB, CPQ, ABI3BP, IGF2, MMP9, CRP, C1R, AMY2A, INHBC, VTN, F13B, CFD, ALCAM, C8B, ITIH1, TTR, GLIPR2, MARCO, AHSG, PSAP, IGFBP2, SERPINA3, ACTBL2, FGFR1, APCS, PLG, APOF, SYNPO

Column: ACEL-24-e70088-s002.xlsx-Table_S3-Table_S3_Description_of_multi-omic_factors_included_in_between-_and_within-pair_replication_analyses_using_the_EH-Epi_sample
Genes (29): APOB, AMBP, APOH, TNXB, CLEC3B, C1RL, THBS4, C2, PTPRS, MPO, ADAMTSL4, COMP, SERPINC1, LRG1, C5, F9, CPQ, SOD3, LAMB1, C9, TTR, SERPINA4, TFPI, MMP9, CFHR5, CNTN1, POSTN, CA1, F10

Column: ACEL-24-e70088-s002.xlsx-Table_S6-Table_S6_Within-pair_results_in_FinnTwin12_using_all_same-sex_twin_pairs; ACEL-24-e70088-s002.xlsx-Table_S9-Table_S9_Within-pair_coefficients_in_MZ_and_DZ_pairs_separately_for_associations_found_in_within-pair_models_using_all_pairs
Genes (31): TNXB, ADAMTSL4, IGF1, CALU, POSTN, S100A8, CFHR5, MPO, CRP, SLC3A2, CNTN1, AMBP, MMP9, SERPINC1, THBS4, CLEC3B, C1RL, F9, COMP, MMP2, TTR, C5, F10, LRG1, CPQ, APOB, VTN, CDH13, SOD3, TFPI, C9

Column: ACEL-24-e70088-s002.xlsx-Table_S7-Table_S7_Within-pair_results_in_FinnTwin12_using_same-sex_dizygotic_twin_pairs_only
Genes (10): MMP9, APOB, CRP, C9, CDH13, TTR, CNTN1, COMP, CA1, TNXB

Column: ACEL-24-e70088-s002.xlsx-Table_S10-Table_S10_Associations_between_multi-omic_factors_and_epigenetic_age_acceleration_in_between-pair_analyses_using_the_EH-Epi_replication_sample
Genes (15): COMP, SERPINC1, APOH, TTR, C9, CNTN1, LRG1, PTPRS, C5, CLEC3B, C2, SERPINA4, LAMB1, MMP9, MPO

Column: ACEL-24-e70088-s002.xlsx-Table_S11-Unnamed_1
Genes (24): TTR, C1RL, MMP9, CA1, COMP, CNTN1, AMBP, POSTN, TNXB, C5, F10, LRG1, MPO, SERPINC1, CPQ, THBS4, F9, TFPI, ADAMTSL4, C9, SOD3, APOB, CFHR5, CLEC3B
